Paper: PMC3278922 (part 17 of 18)
Gene lists read by software from the paper's tables and supplementary files (Rummagene). Names were converted to human gene symbols, whatever the organism studied; row order is not kept.

Column: srep00264-s3.xls-Supplementary_File_29-Unnamed_10
Caption: Supplementary InformationSupplementary_Datafiles_excelsheets
Genes (190): ESR1, SPOCK1, HTRA1, FFAR2, DPYSL3, IFI44L, COL4A2, PROS1, TFF3, LHFPL6, PON3, SERPING1, ALAS2, TGFB1I1, FPR1, GYPC, TFF1, IFI44, SFRP4, PLPP1, MYL9, SNAI2, PDGFRB, COL15A1, COMP, DKK3, COL1A2, CLC, PDGFD, COL5A2, AEBP1, IGFBP7, INHBA, SERPINF1, S100A9, SLC24A3, MXRA5, MYLK, ERBB2, GNG11, CXCL14, DHX40, BGN, TCN1, KRT14, MFAP5, HBB, NNMT, FLRT3, SMYD3, SCD5, MMP2, PGAP3, CDH11, SLC25A37, VCAM1, PSENEN, MMP3, MMP11, TAGLN, CCN1, CP, PDGFRA, INPP4B, COL6A1, ECM2, SELL, RARRES2, S100A8, TMEM204, KRT19, PLAAT3, PSMD3, COL10A1, FBN1, COL6A2, IGFBP3, TRPS1, IFI27, TMEM47, CLCA2, SNCA, EHF, CXCL12, TCIM, IL1R1, HBQ1, COL11A1, CA12, CXCR2, PLS3, EFEMP1, PDGFRL, HBD, AQP9, COL3A1, HERC6, TMEM97, PDZK1IP1, SPARCL1, ITGB6, CCN2, IFIT1, CDK12, SPON2, PDZRN3, IGFBP5, HMGB2, FOLR1, OLFML2B, SOX11, ISLR, FBLN2, C1S, COL18A1, LUM, MX1, KYNU, LTBP2, MYB, DSE, THBS2, VWF, EPB42, GALNT14, AGL, DCPH1, CLTC, TCF4, COL16A1, FAP, SCGB2A2, IFT20, EIF2S3, FCN1, SRPX, LRRC15, PALLD, DCN, COL4A1, GOLM1, ADIRF, ASPN, A2M, PTPRK, BAMBI, VCAN, GAS1, C3, SCYL2, CTSK, MNDA, COL5A1, TPM2, SLPI, NID2, VNN2, IGFBP4, ACTA2, NFE2, S100A12, MS4A1, GREM1, FN1, SPARC, CALD1, SERPINA1, SULF1, OPHN1, RGS1, ACKR3, POSTN, COL1A1, MED1, LAMB1, PPBP, ISG15, LOXL1, C1R, GEM, DCAF16, FSTL1, GATA3, FGG, FABP7, LRRC17, ANXA1, LAMC1, H1-2, COL6A3

Column: srep00264-s3.xls-Supplementary_File_30-GPL_570_Microarray_Dataset
Caption: Supplementary InformationSupplementary_Datafiles_excelsheets
Genes (1542): SUCLG2, NXPH1, CDC50B, NHERF1, TRIM3, ATP8B1, GPR158, NMU, FLRT3, LTBP2, ISOC1, ABHD11, NFIA, TMEM205, CSF2RB, E2F3, SACK1D, KCNN4, NEDD4, TMEM108, NECTIN2, TTK, PCGF2, ENKD1, ITGBL1, DAPK1, FAM110A, GLCCI1, LRBA, OSBPL6, MMP7, RRP1B, BLM, CASTOR1, PAG1, MS4A14, HSPB1, KCNE4, RDH10, COG7, CPD, CD163, ATP7B, CCL20, FERMT1, TNFRSF19, TYMS, REEP5, ZNF296, THBS2, PLBD1, UBR7, IFT122, VIPR1, SLC35A1, SLC2A10, MAML2, CDC123, POLD4, KIF2C, CATSPERB, C21orf91, SLAMF8, IFT20, CYP7B1, TSPAN33, TMEM62, EML4, STMN1, IFI30, SPDEF, ARL3, CHST15, ZNF385A, LAMP5, LDLRAD4, FJX1, ITM2C, CETN3, PLIN2, CERS6, ELAC1, LRFN4, SLC45A4, PLCG2, ADAMTS12, SMIM14, CKAP2L, ADAM12, LMO4, TRIB3, SOS1, RHBDL2, RGL2, SPAG5, C14orf132, ZC4H2, HID1, SAMD11, CHRD, SEMA4B, SNED1, GABRP, IL12RB2, MTAP, SLC9D1, UQCRQ, SIX4, RND1, SH3GLB2, TOP1MT, PRRT3, TESMIN, HLA-DPB1, BPIFB1, ARSG, NABP1, UGCG, SLC46A1, RASD2, SERPINB5, PGR, CCNE1, SLC22A5, CDC20, CBX4, PHOSPHO2, MCM7, LASP1, EXOC2, HOXC13, APOL6, ALDH3B2, TCEA3, DYSF, CHRM3, TMEM38B, ST3GAL1, DNMBP, HOXD8, TOM1L1, TRIM6, CFAP44, CFAP184, UBL3, MAGED2, DNAAF11, FMNL2, NOSTRIN, REPS2, LRTOMT, ABCA12, SFXN2, C9orf152, BCL2A1, BEX1, KCNK6, ME1, CLEC3A, DDR1, TENM2, ASTN2, PPP1R14C, ATP11A, SPG11, COMP, TSPAN13, ALDH4A1, RSU1, H2AJ, ELOVL7, CMSS1, SMYD3, ETNK2, S100A14, CPA3, CXCL1, GLIPR2, JAML, NRIP1, SAMD12, TNFRSF21, CNKSR3, GPD1L, DHRS13, LRP8, LCN2, CLCN5, PUM3, ANO1, BMP2, TNFSF11, SGK1, TK1, FMOD, RGMA, PWWP3B, SLC4A8, NUCB2, TAOK1, CLSTN2, LGALSL, KIAA0232, PLEKHG4B, TTC8, GFOD1, NEBL, ABHD2, CCNO, PAFAH1B3, TET1, FAAH2, CENPV, REEP6, WWP1, MYADM, TIMP3, PFKP, TLR1, SYT17, ZNF823, PIK3CD, ADAMTS3, AGR2, THNSL1, HAPLN3, RBM47, RAB26, CTPS1, GJC1, BIRC5, ST6GAL2, MIA, KLHL23, CMYA5, SLPI, ROPN1B, CYB5R1, BCAS4, ADGRG2, H2AC6, FUNDC1, LGALS8, GFRA1, DEPP1, CSTA, CCND1, TANC2, DIAPH3, LIMA1, CTSS, CERS2, SCNN1A, PDK1, B3GNT5, AEBP1, OCEL1, CEP126, HSD17B4, SDF2, CRNKL1, DUSP4, MOCS2, FRS2, GSDMB, PHF12, PLAAT4, WDR4, NPNT, EPN3, GGH, TP53I13, MED30, PROM1, EFCAB11, CLEC4A, SLC16A10, CHRNA5, REEP1, UCP2, GABBR2, NAT1, HCK, GSE1, NOTCH1, SCCPDH, CTSD, LIN28A, TUBB6, CACNA2D2, GALNT6, SHANK3, COL9A3, NOX4, HMG20B, AGTPBP1, GAL, DDIAS, PLA2G7, NCAPG, CD86, IFNAR2, DAPP1, OSCP1, SEC14L2, PRSS8, GPR137B, SH2D2A, CD38, CERS4, FABP5, ATP1B3, SCARA3, TRIM58, SYNE4, TPRG1, ELOVL5, TGFA, ENPP5, ACSL5, CAND2, MTPAP, SULF2, PDCD4, FBXL20, KRT16, PGAP3, PHLDB2, SOWAHA, MEGF9, IFFO2, MISP, MMEL1, KRT18, GDF15, SCGB2A2, IFT70A, FAS, ZNF678, SHTN1, HOXB2, MAPT, KCTD6, IFRD1, ACOT4, RTN4RL1, BORA, INPP5J, GPT2, PARD6B, MPZL2, SOD2, TRIM47, PLCH1, NECAB3, COL3A1, TFCP2L1, ZNF304, EFNA5, APBB2, DKK3, CRIP2, FRMD4A, DUSP10, MAGI3, IFT43, BMAL2, PTPRN2, EPB41L5, CETN2, NCK2, ETV6, SFRP2, LCT, GNB4, TM4SF1, GPRC5C, PRODH, SLC12A2, MLKL, NTM, SYNC, CLGN, CSAD, BMPR1B, TMSB15B, SLC2A12, PGLYRP2, GNPNAT1, SIX1, BLVRB, ITPR1, MCCC1, ARFIP2, GATA2, DGAT2, DNAJC2, THSD4, CNTNAP2, PSIP1, GPSM2, LYN, HTATIP2, NR2F1, CPNE2, CEP15, ALCAM, ESR1, ZNF329, KLF5, TCEAL1, CDCA3, NQO1, RETREG1, MID1IP1, MSMB, PIMREG, ODC1, GSTP1, VAV3, CSRP2, CHEK1, SUCO, IL20, CDKN2A, RANBP1, HHAT, ROGDI, IL15, FAAH, PRELID3A, APOBEC3B, KIF18B, TM7SF2, PRLR, PTX3, ELMO3, MAPRE2, IGF1R, COL8A2, C3orf52, DHRS2, NOL3, ITPRIPL2, ZNF552, IGF2BP2, GLT8D2, SLC36A4, USP32, PLEKHS1, TAF4B, PLXNB3, GALNT7, PRTFDC1, TBX3, PAPSS1, CHCHD7, TXNDC16, SLC29A3, PCDH7, BAMBI, ABCC8, EMILIN2, SFT2D2, YOD1, LONP2, RBM38, CCDC77, PTDSS1, TRPS1, TRIM8, OMD, PLAAT1, GREM1, PIGS, TTLL4, CASC3, ELOVL2, RNF103, CPEB2, MED1, GNLY, SLC9A1, WIPF3, CPB1, MYB, HPSE, LBR, GRB7, SSBP2, BLVRA, SLC39A8, MIEF2, FAM222B, ADSS1, ALAD, CIB1, POTEM, CIMAP3, RPS6KB1, NSMCE1, CRIP1, ORAI3, PLA2G10, ACOX2, FAM174B, CYB5A, ACSF2, CD72, CCDC82, EPHA2, COL12A1, NUDT5, ADAMDEC1, SLC39A9, RNF145, SLC38A1, RAD54L, COL10A1, MRTFB, LRRC17, CKS1B, SH3BP4, UPP1, AIM2, SREBF1, KLHDC9, GPM6B, FRMD3, TLR8, RAB3D, RNF43, LEO1, HORMAD1, PLOD1, LAMP3, GNMT, TOB1, SCARB2, HPDL, GREB1, EPB41L4A, CDCA7, CD320, CD83, CYP4Z1, SLC39A11, EN1, CISH, INSM1, PRKCD, SLC16A1, CHI3L2, MCAM, LY75, ABCC6, NME3, PRKG1, DIPK2A, AR, ERI2, FAM107A, FAM110B, EHMT1, TAP2, ABAT, CYP4F11, IFT88, FBP1, DPYSL2, LURAP1L, RASSF4, MARVELD2, FBXL7, LDHB, MTHFD1L, CLEC7A, VEZT, MYO5C, CCDC78, CBLN2, GPR183, RAB17, ITGB8, IL1R2, NMT2, MRPL15, LCMT2, RAB11FIP1, ROPN1, C1orf115, CXCL16, SLC39A6, MAP2, DNALI1, ZMAT1, ERBIN, TMEM97, CYBRD1, TOGARAM1, ERBB2, GPRC5B, KCTD21, HSPA4L, CDK2AP1, COL1A1, SLC19A2, GALNT10, STEAP3, RAMP1, UBE2E3, L3MBTL4, IKBKB, MYO1D, SEC16A, MSL1, ATP6V1C2, GDPD1, PLAT, CAPN13, HACD1, C6orf141, PDE9A, KIF14, ZNF91, PIM1, CDC20B, CXXC5, CISD3, EGFR, KIAA0319L, EME2, TOX3, MUC15, MFGE8, KCNK1, MTERF2, CRISP3, ZNF281, ALYREF, DYNLRB2, TRERF1, STIL, SPMIP5, BCL11B, DNAJA4, ZNF689, CDCA2, YBX3, SRARP, GNA15, TAGAP, UCHL1, KLHDC7A, MREG, PHYHD1, SOX8, ZNF83, TNFAIP3, GHR, SERPINE2, NRK, TTC39A, PSME4, CPE, ANKRD30A, SLC44A4, ERLIN2, TCF19, STAC, CLEC4E, CA13, LRG1, TP53INP2, FEM1C, DRC9, SSH2, MND1, KITLG, CYP4B1, NAIP, MCM9, DEPDC1, APBA2, USP13, DDX39A, IGFBP4, ZNF462, CACNA1D, AMD1, DNAH5, SORL1, TJP3, PKIB, IRX5, SFRP1, CXCR4, TCEAL7, SPARCL1, ADI1, RARA, HTR2B, PSMD3, CMBL, RRAGD, CHD7, CNTN3, CDCA8, HIP1, SSH3, CBR1, CRACDL, ARHGEF26, CRACR2B, TENT5B, BTG3, CD47, LIPG, NAPA, RABEP1, RNF182, EDEM3, COMMD10, ARHGAP32, NUP85, PNPLA4, PPARA, SCHIP1, SPA17, EDARADD, RYR1, CYBB, GBP5, MOAP1, PEX11A, ARSD, PM20D2, GCNT2, CALML5, ERMP1, PLCL1, RHBDF2, TCIM, CHODL, SALL2, MELK, ARHGAP21, POSTN, SHC4, CREB3L4, LRATD2, SLC25A33, MUC16, ZMAT4, MICAL2, LAPTM4B, CNOT12, LYSMD2, MCM10, TAPT1, MID1, ZNF703, BMERB1, S1PR3, KLK11, CPEB4, SMAGP, HOXC9, KCNQ4, TBC1D1, FZD5, CD46, DSC3, TFF1, RNFT1, CTPS2, EXOC6, MCCC2, FAH, ADGRB2, ANTKMT, KCTD3, TRAF4, SHISA2, ACADSB, GALNT12, ZFHX3, SPRED2, TRIM2, SLC6A4, SCGB1D2, FASN, QDPR, LAMB2, LIAT1, IRS1, RNF183, CHI3L1, MSN, PNMT, NCOA7, INPP4B, TMEM63C, DMXL1, SMCO4, CYP39A1, IMPA2, MAMLD1, SRSF12, XK, NDC80, IGFBP2, MSI2, CREB3L2, C17orf58, BBOX1, ZC3H12C, ICAM1, CHST2, CBS, RIPK2, PLEKHG1, MEX3A, SLC25A1, SSTR2, CCL18, IL32, PRKD3, MAP9, SKP2, CFLAR, ELAPOR1, COL5A2, CARD9, DOK5, ITGA11, PANK3, NCF4, ATP11C, GRTP1, PIERCE1, TNFRSF11A, KRT19, SERTAD3, PRSS23, LPIN1, FYN, TMEM25, RHOH, FAM120AOS, HMGN4, TCEAL3, ANGPT1, HTRA1, MICALL1, CORO2A, NFIB, GLYATL1, CD14, DEK, DPY19L3, ZBTB41, ADORA2B, LARGE2, TPX2, MSX2, TMBIM4, STK36, PEX7, FOXC1, ANKS6, ARRDC1, ABLIM3, ADCY6, YIPF1, KLHL21, AMFR, PPP1R3C, MIA3, CORO1A, SOX13, TSC2, DHX40, HMCN1, KIF13B, CDS1, C19orf33, B3GNT7, PTTG1, PREX1, S100A1, CREB3L1, RNASE4, APPBP2, SOD3, SYTL1, ELF5, MCOLN2, STC2, TBC1D9, CFAP263, SLC7A2, PTHLH, CBX2, P2RX4, BIRC3, ADIRF, PIP, COTL1, MET, VMA12, POP1, SYNJ2BP, NME6, MED24, ECHDC1, CDH11, TRIM29, CCL13, FHOD1, GPR37, VSTM2A, GZMB, POLI, ZBTB42, GSR, CST6, KIFC1, ALDH6A1, PODXL, GGPS1, NUDT12, RBM24, LOXL1, PABPC4L, CYP4F22, UGDH, KCNK5, SYNDIG1, BLTP2, IL6, BIN1, FANK1, DHCR24, SLC22A17, TSPAN1, SLC67A1, SRPX2, MS4A7, SLC1A1, AMIGO2, COG2, PDZK1IP1, ERBB3, SPOCK1, RSPH1, MXRA8, MMP10, CIRBP, NFIL3, ZFPM2, STOX2, PAN2, RAB5B, BORCS7, SYCP2, CYP4X1, CCL2, MTARC2, RHOB, MUC1, DNAJC1, LY6K, HSPB8, CYYR1, CRAT, BUB1, SLC9A6, RNF150, EAPP, CCDC88A, BCAS1, BUB3, MMP11, CAP2, CTSC, PCOLCE2, GATA3, TRIP13, PRF1, SPINT1, WBP1, CILP, GTPBP8, NME4, SUPT6H, DNAAF3, MSH2, NSRP1, PTPRT, COL27A1, TFPI2, TPBG, XBP1, BPIFB2, S100A8, GASK1B, BCOR, DNAJC12, BCAR3, ERGIC1, CEBPB, PATZ1, EID1, PLPP4, NBEA, NLK, BCAM, ITGA2, DSTN, CLIC6, ENPP1, CENPW, LRRC8D, FIGN, SCAMP1, PLCD4, COL5A1, TCTN1, ST6GALNAC2, PUS7, EPB41L2, MLPH, GADD45G, AURKB, GLI3, TMTC3, ZBTB7C, SLC25A37, DUSP6, ERBB4, NUFIP2, PVALB, OTUD6B, MASTL, PLA2G4A, FAM110C, POLR3G, GPR161, HACD3, ATP6AP1, STARD3, TMEM116, ADCY3, EMP2, IL13RA1, ABCC11, ANG, ZKSCAN1, DGKD, SH3BGRL, ST8SIA1, BCL11A, CCDC125, ASS1, TSPAN15, AMPH, FADS1, TCEAL8, MYLIP, HRCT1, CENPA, PIP4K2B, SYTL2, VGLL1, RAI2, CROT, EEF1A2, MZF1, BBS1, CRISPLD1, CDK18, CHAD, CASD1, CX3CL1, CEP85L, HJURP, DAAM1, CAPN9, NMI, CEACAM6, SLC7A8, HPX, RDX, AGO2, RTN2, CXCL2, TFAP2B, ITGB5, CDC7, SUSD3, PTPN13, C1orf21, SERINC2, STK39, H4C3, CMTM8, RGS4, FDCSP, LYAR, PRKCQ, SYTL5, NR2F2, LRP10, SLC16A14, CENPN, SCRG1, SCUBE2, AKR1B1, PROM2, CAMK2N1, PRDM6, TSPAN31, SLC22A23, ART3, SLC35F2, HMGCS2, SPOCK2, RUNX3, SYNM, SLC6A15, DSC2, RARRES1, MAB21L4, PCLO, RND3, LARP6, CSTB, GNAI1, IGFBP5, TMEM45B, PAQR8, SORD, WFS1, CHD6, NAB1, TNS2, FLOT2, SLC35A3, GRP, KAT6B, UBASH3B, BTG2, CIPC, GSTM3, KATNIP, FXYD6, TMSB15A, DACT1, MTFR2, TNFAIP1, COL1A2, EPHB1, TMEM64, FAM89A, RAB34, ANOS1, INTS6L, USP1, FMO5, PLEKHF2, TBX19, ZMYND12, EDNRA, CORO6, DUSP5, ATP2C2, C9orf40, PIK3AP1, AIF1L, MIPEP, ICA1, ME2, BIK, KIF16B, FAM171A1, C1GALT1, EFCAB5, RALGAPA1, ADRA2A, SLC2A6, TMEM144, MFHAS1, NCK1, CAPN6, KIF1B, MAN2B2, CDK6, POLR2F, GOSR1, SMOC2, FUT8, HSPA2, HOXC10, FAP, RALGPS2, HLA-DMA, TSC22D3, MCM6, HSPA14, CHST3, MALL, SEPTIN3, LRRC31, CCL4, SLC39A14, HYCC1, BBOF1, IL6ST, MBOAT7, CPM, SEMA3F, SLITRK6, NDRG2, MARCO, TRPM4, TMEM268, PLEKHB1, P4HTM, SLC24A3, BEX4, FXYD5, GPN1, SYT1, DLGAP5, UBR1, AIG1, RAB27B, IL27RA, FOXA1, ENO1, MOB3B, TUFT1, SRGN, AADAT, F2RL2, PER2, FOXM1, TMC5, IER3, MRAS, POLDIP2, CDK7, NCKAP1L, CDKN2C, DCXR, PLK1, PDSS1, EPS8L1, SIDT1, MACIR, FAM135A, ADGRV1, SIAE, MALT1, CUEDC1, GLS, GPR160, PELI1, PTP4A2, CCL7, FSCN1, SELENBP1, ADCY9, PPDPF, ID4, TGFB3, FGD3, MMGT1, LCOR, PGM1, NHSL3, RIOK1, CLTC, RET, SEC24D, RPS6KA3, KDM5B, TCF7L1, ECM1, SLC16A6, BHLHE40, CD44, SHROOM2, USP6NL, PLEKHA6, AOAH, LTB, YPEL2, MKI67, DACH1, ZNF415, ISLR, RIIAD1, IDO1, MYO6, RBM17, RNASEH1, CLIP4, SOX10, GSKIP, ASPN, ZNF467, HDAC9, IL15RA, COL11A1, WIPF2, BBS4, CCNA2, CYS1, LFNG, CAB39L, PRR15, SLC40A1, SIRPA, LEMD1, ECI2, GOLM2, PRICKLE2, MAP3K1, GOLM1, SCGB2A1, NFKBIE, PHGDH, PRR15L, MATN3, TTYH1, QPCT, ERAL1, BCAS3, FEN1, C19orf18, ZNF138, CALHM6, UGT8, NRTN, SIGIRR, FRMD6, EFHD1, H2BC5, ANKRD50, CRABP2, TRAF5, CDC45, METRN, DEPTOR, ANP32E, TMC4, KCNJ11, NME5, CA12, RAVER2, FOXP1, FAM174A, CCDC24, CLDN1, MYEF2, KRT5, CDC25A, APPL2, CDC25B, GAS2L3, SLAIN1, BCLAF3, OPTN, MDH1, C1orf226, RASGEF1A, HLA-DOB, TFF3, AKT1, KCNMA1, COL6A3, NCAPH, CDK12, CCNB2, AKR7A3, NTN4, SHROOM3, KCNJ2, FA2H, CADPS2, SPATA20, FSIP1, SPATA17, AREG, SLC43A3, S100A16, SUV39H2, ESRP2, DCPH1, MGAT4A, SEMA3C, KIAA0040, CCDC170, NFIX, PDIA6, SLC2A4RG, MTUS1, S100B, MCM5, NOP2, CILP2, DEGS2, HSD17B8, MBP, SUOX, HPN, ANKRA2, PKP1, ANXA9, RMND1, TLE3, FCN1, CMTM7, BLMH, FANCE, PTPRZ1, NMB, MDP1, IRAK1, NPDC1, CENPE, CTSV, OGFRL1, BNIPL, ORC1, TPPP3, FYB2, CHAC2, RERG, ATP1B1, FABP7, ABHD17C, SUCNR1, HEATR6, LRRC8C, IRX2, AGL, ATOSA, ARHGAP35, PTP4A3, METTL4, WDR26, GPC4, SERPINA5, NKAIN1, ZNF92, AP1G2, DLG5, CELSR1, PDE7A, SLC16A2, GZMA, CST4, MYC, ALKAL2, PSAT1, TP53INP1, MN1, TOX, ABHD15, ICAM2, TM4SF18, TLCD1, KLHDC2, RAB30, GPRC5A, CRYAB, ZG16B, RCSD1, CYRIA, COL4A5, PLEK, PANK1, LRRC15, TPRN, TMOD1, PCED1B, UQCRH, ARFGEF3, THEMIS2, ORMDL3, FGB, OSBPL3, KDM4B, ATL2, EFHC1, CCNG2, SHROOM1, ZNF587, ARL9, FAM234B, MIEN1, CDCA5, PTGS2, PRNP, LRIG1, FOXN2, PBX1, DMD, TTC6, NFE2L3, STARD10, MUCL1, NKG7, DOP1B, OLFML3, PIAS3, AGR3, NINJ1, PTGFR, ARHGEF9, SYBU, TLR2, GSTO2, HCLS1, SPOPL, ST3GAL6, TCEAL4, CANT1, CAPN8, FAM241A, HOXC6, PRRG1, EVL, TC2N, LNX1, TLCD3A, CPNE8, ROR1, CT83

Column: srep00264-s3.xls-Supplementary_File_30-Unnamed_5
Caption: Supplementary InformationSupplementary_Datafiles_excelsheets
Genes (1022): ABCA12, MAB21L4, WFS1, PLEKHB1, RTP4, HACD1, WFDC2, CYP4F8, LEO1, AKR1B10, IL1R2, SATB1, USP53, MLPH, CADPS2, EPS8L1, BCL11A, ATL2, TDO2, ITPR1, IFT27, ABCC3, PPARA, BCAS1, CRYM, TMEM63C, GPRC5A, GSTM3, WWTR1, HAPLN3, FOXQ1, LAMP3, CNKSR3, TM4SF18, GJB3, PLEKHG1, TMEM71, NDC80, ZNF652, SLC43A3, FRMD3, ENPP3, CANT1, PLK2, SPDEF, MTHFD1L, TP53INP1, NHERF1, TYMS, PAPSS2, DYNLRB2, PRSS33, RND1, CHODL, KCNK1, KRT17, LRP11, PCOLCE2, RAB3D, MMP1, GPD1L, AKR1A1, TTC9, ZNF521, SLC12A2, CYP2J2, LNX1, RBM47, CHPT1, PELI1, EPN3, TSPYL5, PRICKLE2, PRR15L, CA12, MREG, HRCT1, CDR2L, TGFBR3, ENO2, COL11A1, RAB27B, RIOK1, FAM110A, KRT15, HOXC9, PLCE1, CDK2AP2, LY6K, SLC16A14, IL27RA, C21orf91, NAB1, IL17RB, NMB, PLEKHF2, PRLR, GRB14, BIK, PAX9, ATP6V1C2, SEC16A, HS6ST2, RAB26, EPB41L2, KLK7, LRRC31, SPTLC2, SOWAHA, COL10A1, CBR4, GPR160, LPIN1, INPP4B, SLC35A1, RAD51AP1, BEX5, GPR137B, DENND2B, DIAPH2, OGFRL1, SLC22A23, FA2H, ABCC12, CDCA2, GSKIP, TMEM100, TARBP1, PRKAA2, CIART, S1PR3, SIX1, S100B, S100A8, NPNT, ZNF639, FDCSP, ATP13A5, PIK3R3, BMP2, CLDN1, RSPH1, CCDC6, ROPN1, SCARB2, TFCP2L1, DESI2, MBP, CXCL17, APOD, ARSD, DGAT2, LPL, REEP6, ART3, EHBP1, SFRP2, ARHGEF9, SHC4, CATSPERB, DIPK2A, BTG3, MORC4, SLC16A2, LRG1, HOXC10, YIPF1, SUOX, GNPNAT1, SEPHS2, NOSTRIN, ZNF350, PPDPF, ACOT4, NFIX, PDE9A, FGF13, C1orf116, NKX2-2, APCDD1L, VANGL2, SRPK3, CCDC125, DHCR24, PRKD3, TAF4B, PLA2G4A, TNFSF10, PIP, UGT8, OSBPL1A, PM20D2, PTGFR, MMEL1, TNFAIP1, DGKD, PAPSS1, CNTNAP2, FERMT1, IRX2, ESRRG, COL27A1, ATOSA, PIP5K1B, PDP1, SLC16A6, TSPAN33, DRC9, SOX11, H1-2, SPRY4, MIA3, PRTFDC1, WIF1, TMC5, DLG3, ALDH3B2, CPT1A, SUSD4, EPB41L5, SHROOM3, CBR1, ABCC11, HGD, CTSV, CDH19, GCHFR, SLC44A4, QPCT, FSIP1, MRAS, TLR1, FAM107A, EEF1A2, MSMO1, IER3, CREB3L4, CHST1, SLC34A2, KRT7, KCNS3, CLDN8, KLK10, STARD3, DEPTOR, KLHL21, RAB23, FBXO17, SCGB1D2, CRISPLD1, S100A16, MOXD1, TMEM45B, RNF150, MAML2, UGT2B28, ORMDL3, SPRED2, F8, SLC39A14, QPRT, RASD2, FAM241A, SYBU, KLK6, STEAP4, HOXB2, CPA3, SCGB2A2, ECM1, FZD4, PCGF2, LIMCH1, SOSTDC1, MIA, S100A1, SCNN1A, CDK12, DUSP6, SAMD11, CHRM3, SEPTIN3, CAPN8, FAT2, TRIM3, SCD, FANK1, MICALL1, AREG, TMEM62, PI15, EMP2, CMTM7, RGCC, ALOX15B, GGT6, ANKRD50, MMP12, FEM1C, TSC22D3, GLYATL2, LGR5, LARP6, ERBB4, SDC1, XBP1, CALB2, ASCL2, SEMA6A, MYC, ITGB8, RBP7, PLOD2, GPRC5C, PCSK1N, TSPAN13, NCK1, AGR3, S100A14, HID1, SFRP1, REEP1, PSIP1, SREBF1, WIPF2, GNA15, KRT5, CAPN13, ETFA, ADORA2B, EGLN3, NRTN, C9orf40, NPR3, LURAP1L, IL12RB2, VEZT, ASPH, SORL1, SERPINE2, CPD, MYO5C, IL13RA1, APOBEC3B, KLHL2, GPD2, TBX19, RRAGD, UGDH, AKT3, PVALB, SUSD2, GATA3, ECHDC3, PGM2L1, CAMK2N1, MOB3B, TMPRSS4, CXXC5, ZMYND8, FAIM2, DUSP5, BEND7, ODAM, C1orf115, LMAN2, TTC8, IRX1, TCF7L1, TLCD3A, ODC1, LFNG, G6PD, LMTK3, SUPT6H, KANK4, BRINP3, ACTG2, UCHL1, PSMD3, RHOH, PRODH, ROR1, NUDT11, ELAPOR1, CSN3, NANOS1, COMP, CDK19, YBX3, PUM3, ADGRV1, GNA14, PHLPP1, LYPD6B, GPR39, EHF, SLC16A1, FGG, FGFR2, SDR16C5, LRRK2, IGF1R, PPP1R1A, IL17RD, CBS, DHRS2, SPIB, SEMA4B, CYB5A, PEX11A, SPTSSA, SCGB2A1, SERPINB2, B3GNT5, PTPN14, VIPR1, GALNT6, CLGN, PROM2, TOX3, DNER, MSX2, CDK6, CCNO, ADGRL2, PDLIM1, MUCL1, H2BC21, MAGED2, MARCO, DEK, CD109, DMKN, H2BC5, GJC1, GGTLC1, C14orf132, ELAVL2, IRX5, SOX8, SFT2D2, CFAP263, CIB1, TLCD1, NANS, ATP7B, SIX3, EHMT1, IRS2, LEMD1, GABRP, RNF43, GDF15, LASP1, TENT5C, CUEDC1, DIO1, DLK1, SRD5A3, GSPT2, SLC40A1, ATP2A3, COQ8A, SCYL3, PAFAH1B3, DNAJC1, FAM174B, SPAG5, MED24, CDS1, CDH1, COL9A3, GALNT7, KCNN4, GLS, PBK, PFN2, CYP26B1, DNAJC12, SGCE, CDCA7, ITGA9, PKP1, TMEM268, KIF18B, SERPINB7, TRPT1, SYNJ2BP, NT5C3B, TUBB6, NVL, DNPH1, FAM174A, PLS3, ESRP2, KITLG, KRT16, PRSS16, TFF1, TMEM98, NQO1, LLGL2, BLVRA, CES1, DEPDC7, MID1, PHLDB2, ENTREP1, TMEM86A, SIDT1, FJX1, FZD8, SDC2, AGR2, KRT23, NLK, MSN, THRSP, CRIP1, LRATD2, DOK5, PMAIP1, HSPA4L, CRIP2, GJB6, TRIQK, STS, TET1, CDKN2A, DSC3, PDZD2, CHST3, ASB13, REEP5, TRIM68, CCDC77, TRPM4, SACS, TM4SF1, CCDC82, CEACAM5, NUF2, SYT13, MOCOS, CST1, CERS6, SERPINA3, VSNL1, MFGE8, EGF, PCP4, MTARC2, ARFGEF3, CYP4Z1, FRZB, PTX3, KCNMA1, TTYH1, ACOX2, SGCB, TMEM87B, ZG16B, NDRG2, LIMA1, IGFBP2, TOB1, HPX, NXPH1, SLC38A1, DHRS13, SYT17, KIF16B, GPR161, TSPAN1, KIAA0040, AR, MMP7, COL4A5, PNMA8A, SYNC, INHBB, FGFBP2, GAL, PRAME, KHDRBS3, LBR, TMEM117, CDK18, PLEKHA6, CENPW, STX1A, PTPRZ1, SEMA3C, FBP1, BMAL2, ITGB5, CASC3, FAM135A, NCEH1, FAM216A, FABP5, BICDL1, SERPINB5, MRPL41, HERC5, CHI3L2, ACAD8, COL2A1, AGPAT5, SOX10, ADGRA3, NIPAL2, HHIPL2, HEY2, FOXM1, CDCA3, CILP, RALGPS2, TP53INP2, FABP7, KMO, ACSF2, SCHIP1, MARCHF3, DNAJC6, VAV3, ELOVL4, FMO2, ADGRG2, DSG3, FAH, TM7SF2, RGMA, SLC1A1, CRAT, GSE1, SLC39A11, S100A7A, ST6GALNAC5, MIDN, CT83, NPDC1, CREB3L1, GGCT, NFIB, SYNGR2, ABHD11, GSR, PNMT, NTN4, ANKRD35, TENT5A, LRP6, RPS6KA5, VGLL1, BEX2, ETNK2, PIK3R1, PLAGL1, NME5, XK, MUC16, SLC6A14, HMGN4, CAPN6, MPPED2, S100A7, RAB7B, SPINT2, KLK11, HORMAD1, SPOPL, SLC67A1, KLK5, SERINC2, KRT19, STAC, RHEX, ECI2, MB, LYPD3, TP53BP2, GCH1, PRICKLE1, NNT, SPATA20, UCP2, LAMC2, MARVELD2, MGAT4A, TNC, ZNF91, RHOB, PAQR8, ME2, CHST2, LRBA, GRB7, TANC2, NRK, CENPV, L3MBTL4, GLIPR2, TBC1D9, BOC, NAT1, HYCC1, IDH1, GALNT10, FBL, DPYSL2, TRAF4, ENPP1, ZNF462, MAOB, KYNU, CFL2, ANXA1, ROPN1B, DCD, NME3, ALCAM, GNMT, LGR6, SYNE4, FGFR4, DKK1, SELENBP1, MUC19, MED30, TFAP2A, SCD5, PPP1R14C, NDRG1, GLYATL1, DACH1, CITED4, CYP4X1, DDIT4L, CYYR1, ARHGAP21, LCN2, DOP1B, SPAG1, LDHB, RAB17, SHROOM2, GSTP1, ATG16L1, SCRG1, SLAIN1, FGB, PLEKHH1, IGF2BP2, HMGCS2, ALKAL2, MUC1, ANKRD30A, PGAP3, BCL2A1, C2CD4A, FUT3, LY75, CRACR2B, FLRT3, ZNF467, OCA2, TSPAN8, SPRY1, PRNP, KLHL15, CRACDL, BLTP2, RGS2, KANK1, MCCC2, MYBPC1, NXN, STOX2, CYB561, GCNT2, GDPD1, S100P, PHLDA2, ANXA9, CRABP1, GRAMD2A, FOXA1, EN1, TRIB3, MYB, GPM6B, SYTL2, UBR1, NUFIP2, RET, RAP1GAP, CRISP3, KIT, DNMT3B, EAF2, CRYAB, NFIA, SH3BP4, FXYD6, FHOD1, ERGIC1, SLC2A10, DSC2, IRAK1, PLEKHG4, ST6GALNAC2, ARFIP2, PABPC4L, TOM1L1, DLX5, C19orf33, RASGRP1, MET, ZNF432, PDZRN3, PAM, COTL1, ZBTB7C, DNALI1, KRT14, PPFIBP2, VASH2, ECRG4, RAVER2, BLVRB, PPP1R1B, KCNK5, ZNF296, CYP39A1, MNX1, MED1, SCARB1, SHISA2, SDF2, TBX10, PTP4A3, FAM89A, SLC37A1, NR1D2, KLHDC9, TBC1D24, ANGPT1, TFAP2B, THNSL1, ERBB3, ITGB6, MAP2, RYR1, METRN, MSL1, ST3GAL6, GPX7, ID4, PXMP4, ADIRF, S100A9, CLIP4, FAM110C, DMD, TTC6, ELL2, PRSS21, ZDHHC11, TNIK, CCNG2, MEGF9, TMEM205, CLCA2, SMIM14, FOXC1, FBXL20, SYTL5, NES, PLAAT4, ECHDC1, KCTD14, PXN, BAG2, S100A2, RAB24, RETSAT, POLR1E, RCAN1, TSPAN15, SQOR, TMEM158, FSCN1, HOXA9, SLC27A6, NTRK2, CORO2A, DUSP10, NR2F1, TPRG1, DNAJA4, CPE, NPY1R, MBOAT1, DUSP4, TC2N, TRIM29, GALE, OSR1, DEGS2, KLF5, KCTD9, MAL2, PER2, BLNK, EPHB1, TGFB3, CLEC3A, MYO6, LYN, PTGS2, TUSC3, NEDD4, DEGS1, ANP32E, NOL3, LBP, FUT8, CEACAM6, ST8SIA1, CLIC3, YOD1, AMD1, MFSD2A, ERAL1, EPPK1, GASK1B, RNF182, CXCL5, KRT18, SLC25A37, IQGAP2, CDKN2C, TMPRSS3, DCXR, IFT20, AKT1, ARL9, SYNM, IMPA2, NBEA, GUCY1A2, SAMD12, F2RL2, PKIB, SLC26A2, NFE2L3, PHF12, SHTN1, GSDMB, P4HTM, HOXB3, P2RY2, FZD7, NMT2, PROM1, TF, ABHD15, DYNC1I1, ZBTB42, CAND2, TMEM139, LRRC15, PPP1R14A, TFF3, ARRDC1, CXCL16, TJP3, MIEN1, DZIP1, SOX6, KRTCAP3, ROGDI, FASN, LOXL4, ARHGAP32, DSG1, FAM171A1, TMEM38B, SLC1A4, TRIM2, MSMB, CPQ, C9orf152, VXN, MPHOSPH6, CLN3, DSG2, PKDCC, ELF5, CHI3L1, CEP15, SLC9A6, YPEL2, EFHD1, PLCG2, ATP2C2, ICA1, CYSLTR1, CISD3, PRSS8, POF1B, C5orf46, MSLN, ALDH4A1, LGALS8, SPATA17, STARD10, EPB41L4A, ERBB2, PRR15

Column: srep00264-s3.xls-Supplementary_File_30-Unnamed_10
Caption: Supplementary InformationSupplementary_Datafiles_excelsheets
Genes (312): ACADSB, IL20, CALHM6, FMOD, NBPF4, TEX14, KLK11, ARL3, PMAIP1, WNT4, ESR1, SAPCD2, QDPR, SCUBE2, ASPN, LAMP5, TBC1D9, PDCD4, ADGRB2, CCL18, GATA3, TRPS1, AHNAK2, MAOB, PRSS23, LPIN1, TXNDC16, SSTR2, PKIG, HEY2, SLC4A8, BTG2, CCN5, DNMT3B, LRRC17, GCH1, MAP3K5, HLA-DMA, P2RY6, HPN, SULF2, CLEC7A, RETREG1, MPHOSPH6, ST6GAL1, RERG, S100A8, TRPV6, SCCPDH, SLAMF8, GIMAP4, PLA2G10, SPNS2, MGAT4A, EYA2, ASB13, TNFRSF19, TESMIN, VSTM2A, MATN3, IL15, CLSTN2, CALML5, KCNE4, CASP4, SLC24A3, MCM10, DOK7, COL4A5, CYB561A3, TCEAL1, PLAT, HTR2B, ANXA9, KMO, RAMP1, STC2, PARD6B, MFSD2A, PPP1R14C, IGFBP4, CYP4F22, AIM2, MCM9, ZNF92, NCKAP1L, GFRA1, DNAJC12, TNS2, PTPRT, CELSR2, ZNF703, PDZK1, SLC25A33, GGCT, AMIGO2, DAPP1, MED13L, GATAD1, ABHD2, IDH1, MXI1, MYB, MAGED2, ENPP5, ITGB6, LPXN, CAP2, LAMB2, PLBD1, ISLR, JPT1, SIAH2, MCM5, AGFG1, ABLIM3, B3GNT7, PCDH17, MBOAT1, NANOS1, TDO2, SPRY4, EDNRA, NAT1, GRAMD2A, F8, PDZRN3, KCTD3, CORO6, ABHD17C, SLC16A6, CILP2, NKAIN1, RAB34, NECTIN2, IFI30, SRARP, NLK, SUSD3, MXRA8, ELOVL2, NDUFA6, DNALI1, SLC46A1, TBX3, CGN, RBM24, PWWP3B, ACER3, TFF1, ADIRF, ST6GAL2, CPNE2, SOX11, SALL2, CELSR1, NPY1R, GREB1, PIP5K1B, UGCG, TMPRSS3, CISH, TMC4, MCCC1, IL6ST, REPS2, CCDC170, SLC7A8, ODF2L, CBX2, BPIFB1, C1orf21, USP6NL, C19orf33, IGF1R, TK1, ABAT, KYNU, EVL, CA12, HLA-DQB1, PSAT1, DAPK1, AGR3, KIF2C, TFF3, SYBU, KLK10, CDR2L, CMYA5, ENTREP1, PHGDH, CHRD, CNTN3, SLC35F2, SLC40A1, CTSC, DNAH5, ANO1, LRP8, SFXN2, CDK2AP1, PTPN13, PTPRN2, ERBB3, GLYATL2, PDE7A, INTS6L, ZBTB2, HIP1, RNF183, SLC30A1, C6orf141, GZMB, PGR, ZNF516, PHF12, GXYLT2, BUB3, IRS1, WFS1, CLCA2, S100A9, GASK1B, FSIP1, COL8A2, DCAF10, TRIM58, TTC39A, GOLM1, FAM234B, TNFSF11, CCDC78, SERPINA3, KDM4B, TPBG, AIF1L, ALDH3A2, EXOC2, TCEAL4, CENPA, SMCO4, PGLYRP2, SCRN1, CBLN2, IMPDH2, RABEP1, TCEAL3, BCAM, CCNYL1, SUSD4, LMOD1, SSPN, FGD3, MYH10, MAPT, ARNT2, MMP1, SLC39A6, HPX, INSM1, ITGA2, FGFR2, TENT5B, PANK1, THSD4, CLIC6, BMPR1B, SEC14L2, TCEAL7, FLNB, POF1B, CPEB2, FRZB, NINJ1, FBP1, PREX1, UPP1, GRP, DCPH1, TRAF5, PADI2, CARD9, NOVA1, CENPW, CXXC5, APBB2, MCOLN2, BCAS4, TSHZ1, CSTA, CDCA7, LOXL1, PSME4, SDC1, DACH1, RRM2, MALL, ADRA2A, SLC7A2, C1orf226, RAI2, ADCY9, BIRC5, ZMAT4, SOD2, ABCC8, JAML, RMND1, GHDC, EEIG2, SERPINA5

Column: srep00264-s3.xls-Supplementary_File_31_-1-GPL96_-_mRNA_TNBC_Vs_Non-TNBC
Caption: Supplementary InformationSupplementary_Datafiles_excelsheets
Genes (286): LPIN1, UBE2E3, CILP, TFF1, PLAAT3, CANT1, ZFYVE16, TRIM2, DUSP5, GATA3, MLLT11, GBP1, PFKP, CALML5, NME3, FAM174B, COTL1, RSAD1, CRIP1, SCUBE2, CHMP2A, PUM3, CD44, BLVRA, FUT8, SYNM, CEBPB, BCL2A1, LRIG1, RFC4, VEGFA, TOX3, S100B, CTSC, CERS4, TFAP2A, PCSK1N, TYMS, SLC43A3, LONP2, BBOF1, SRD5A1, CHI3L1, SLC22A5, CHI3L2, KCNK5, MIA, FASN, ASS1, PTX3, CDC20, CERS6, CA12, LBR, FAM171A1, KIAA0232, ADM, VGLL1, KRT6C, TMEM45A, KRT17, NDC80, BCAM, EVA1B, LMO4, NUDT4, ITGA6, CAPN6, KCTD3, UQCRQ, SLC16A6, FXYD5, IGF1R, TRIM29, AGL, SERPINB6, ZNF652, FABP7, SLC16A1, ARFIP2, ELAPOR1, HSPB1, CCNE1, NME5, NRIP1, MLPH, KDM4B, ETV6, CDCA8, TCF7L1, S100A9, SPDEF, ZNF587, IRAK1, ANP32E, COL6A3, EPHB3, PLAAT4, SLPI, S100A8, ERBB3, WFS1, UGDH, KRT16, ERI2, SCGB2A2, TSPAN1, RHOB, AHNAK, DSC3, CLTC, SLC19A2, NDRG2, ECI1, KLK7, RAD51AP1, MREG, GPD1L, PLOD1, IRX5, SLC2A10, PAPSS1, TFF3, SERPINB5, MAN2B2, DAPK1, CCND1, NFIL3, IL6ST, PSAT1, C1orf115, DUSP4, CPA3, SLC4A8, SLC44A4, KLK6, SORD, POLI, ACTR3B, NHERF1, CLEC7A, DLG5, EVL, DSG3, CYP4B1, MYO5C, TOB1, BTG3, ZCCHC24, ABAT, TUBB6, WWP1, RARRES1, CREB3L2, ACADSB, ELOVL5, STK39, AKR7A3, BTG2, SCRG1, SLC6A14, IFRD1, DUSP1, ERBB4, CXCL10, DSC2, MCCC2, VAV3, TOM1L1, RETREG1, GPM6B, CFD, SPP1, TCEAL1, ARHGEF9, MMP9, MMP7, PKP1, CELSR1, P4HTM, EN1, SCGB1D2, RRAGD, KIF16B, CLGN, ELF5, SOSTDC1, KLK5, METRN, GDF15, GFRA1, DCXR, WIPF2, NAT1, UGT8, SYT17, BACE2, DHCR24, BIK, ESR1, THEMIS2, BBS1, VLDLR, FAH, KRT81, ABCD3, RAB11FIP1, REPS2, TPX2, FOXA1, TESMIN, PLCG2, SH3BGRL, MAGED2, ADIRF, TPM4, CDH3, KRT5, GALNT7, TSC22D3, NCK1, FNDC3B, RGS5, AMD1, ANXA9, CERS2, SPG11, SOX11, IL27RA, S100A1, TSPAN13, IMPA2, UGCG, MRTFB, IQGAP2, AGR2, ALCAM, SH3BP4, SLC39A6, PBX1, PLEKHF2, ID4, CX3CL1, GALNT6, GSTM3, IRS1, C4B, SLC7A5, FZD7, ALDH3B2, SLC27A2, DCPH1, MICALL1, MFGE8, DNAJC12, SFRP1, QDPR, PTPN13, TGFB3, CDKN2A, IGFBP4, PRNP, ZNF217, KRT23, KRT18, TNFRSF21, CCNG2, FOXC1, SEMA3F, TTK, SPRED2, FBP1, SIDT1, KLF5, CTSV, SOX10, PADI2, SPARCL1, RAB17, TBC1D9, CSRP2, AR, CYB5A, KCNN4, BHLHE40, GABRP

Column: srep00264-s3.xls-Supplementary_File_31_-2-GPL96_-_mRNA_Non-TNBC_Vs_Her2_Pos
Caption: Supplementary InformationSupplementary_Datafiles_excelsheets
Genes (30): EVA1B, IFI44L, MMP11, PLAAT3, DCPH1, S100A9, IGFBP4, SPARCL1, COL18A1, ISG15, ADIRF, SLC24A3, RARRES2, HTRA1, GOLM1, IFIT1, IGFBP5, TRPS1, COL6A3, S100A8, CA12, TFF1, INHBA, KRT19, GATA3, PDGFRL, IGFBP7, SOX11, AGL, ESR1

Column: srep00264-s3.xls-Supplementary_File_31_-3-GPL96_-_mRNA_TNBC_Vs_Her2_Pos
Caption: Supplementary InformationSupplementary_Datafiles_excelsheets
Genes (124): KRT18, TMC5, PFKP, MAGED2, IFIH1, TUBB6, CCL8, PAPSS1, VCAM1, FOXA1, TCEAL9, BTG3, STARD3, CRABP1, IGFBP3, WWTR1, NCK1, S100A1, SGCE, PLSCR1, DUSP4, CALD1, ERBB2, EVL, TMEM123, SAV1, INHBA, IRAK1, MYLK, KLK5, RABEP1, CHI3L2, MCCC2, TMEM45A, GRB7, SEH1L, CRISP3, SERPINB5, TSPAN1, IMPA2, DSE, TRIM29, IFI44L, CDK2AP1, VGLL1, DDIT4, PLOD1, MFAP2, PIP, TSC22D3, SPRED2, VIM, BTBD3, TFF3, ADM, SDC2, UBE2E3, PLS3, CSRP2, SOX10, NDC80, RGCC, PNMA8A, EMP1, NMI, ANXA1, KRT23, TOM1L1, PLOD2, SPDEF, CLIC4, MFGE8, CDKN2A, FZD7, USP1, CEBPB, LY75, KRT16, CDC20, KLK6, THBS2, MSH2, BAG2, CCL2, SPP1, TMEM47, CFAP20, IL6ST, PFN2, MLPH, SYNM, ACTA2, ACTR3B, ID4, SLC19A2, IGFBP7, CDH3, WWP1, C1S, C1QA, AGR2, DEK, C1QB, HBB, SIDT1, KCNK5, DSC2, KRT17, ITGA6, KANK1, FASN, COL6A3, TOB1, MX1, VTCN1, IFI44, TPM2, GPM6B, ELF5, SGCB, GALNT7, FLNA, FBLN2, HMGB2
